Gene lists read by software from the paper's tables and supplementary files (Rummagene). Names were converted to human gene symbols, whatever the organism studied; row order is not kept.

Genes (5): APEX1, FEN1, MGME1, APEX2, DNA2
Column: FEBS-284-1767.nxml--Nuclease
Caption: mtDNA require the activity of nucleases, mainly DNases, with different levels of specificity (Table **1**)  Mitochondrial DNasesDNAAPE1APE2dsDNA 3′–5′ exonucleaseDNA2FEN1EXO GENDO GMGME1

Paper: PMC5484287
